Gene lists read by software from the paper's tables and supplementary files (Rummagene). Names were converted to human gene symbols, whatever the organism studied; row order is not kept.

Genes (447): ABCG2, ACO1, ACOXL, ACVR1, ADAP1, ADGRG6, AEBP2, AFAP1, AGL, AGPAT5, AGTRAP, AMMECR1, ANGEL2, ANGPT2, ANK2, ANKRD33B, ANKS1A, ANO4, AP1S2, APH1B, APOE, APOL2, APOL6, ARAP2, ARHGAP26, ATF4, ATP4A, ATP5F1A, B2M, B3GNT2, B4GALT5, BAIAP2L2, BANF1, BNC2, BST2, BTF3, BTK, BTN3A2, BUB1, C11orf96, C3, C5orf15, C6orf141, CA11, CACNA1C, CADM1, CALB1, CALD1, CALM3, CALR, CALY, CAST, CCDC6, CCKBR, CCT3, CCT5, CCT8, CD24, CD82, CDC27, CDC42, CDHR3, CDKN2A, CDKN2C, CEACAM1, CEBPZ, CFAP54, CFAP68, CFAP91, CH25H, CHEK2, CHRDL1, CITED2, CLIC4, CLU, CMPK2, COL11A1, COL14A1, COL15A1, COL22A1, COLGALT2, CPNE3, CPVL, CREB5, CSAG1, CSAG2, CSAG3, CST3, CTNNA2, CXCL10, CXXC4, DAPK2, DAZL, DDX3X, DDX60, DDX60L, DEK, DHX58, DNAJC15, DOCK11, DSG2, DYNC2H1, DYNC2I1, ECHS1, EDA, EEF1A1, EEF1B2, EEF1G, EEF2, EFNA5, EGF, EIF1, EIF2AK1, EIF2AK2, EIF2S3, EIF3E, EIF4A1, EIF4A2, EIF4B, EIF5, EMB, EML4, EMP3, ENOX2, EPB41L2, EPRS1, ERC2, ESRRG, ESYT2, ETS2, F11R, FBL, FERMT1, FGF2, FHIT, FILIP1, FN1, FNDC3A, FOXP2, FRRS1L, FSIP2, FUOM, FYN, FZD4, FZD6, GABRQ, GAP43, GAPDH, GCA, GLCCI1, GNGT1, GPR87, GPRIN3, GRAMD1B, GRB10, GRM3, GRM7, GSTP1, GYPC, H1-0, H1-2, H1-3, H1-4, H1-5, HDGF, HEG1, HERC5, HERC6, HES4, HINT1, HIP1R, HMGA1, HNF4A, HNRNPA1, HS3ST5, HSCB, HSP90AA1, HSP90AB1, HSPD1, HTATIP2, IFI44, IFI6, IFIH1, IFIT1, IFIT2, IFIT3, IFIT5, IFITM3, IFT56, IGFBP5, IGFBP6, IGSF10, IL32, IMPDH2, IP6K3, IRF1, ISG15, ITGB5, ITPR1, JAKMIP3, JAZF1, KANK1, KCNH5, KCNK9, KCNN1, KCNQ4, KDM5B, KDM6A, KIAA1217, KLF4, KLHL4, KMT2C, L1TD1, LAP3, LARS1, LDB2, LIMA1, LIN28A, LITAF, LRP2, LRRC4C, LTA, LUZP2, LY6E, MACIR, MALSU1, MAOB, MAP1LC3C, MCAM, MDK, MED12L, METTL5, MFSD12, MGAT4C, MGAT5, MIF, MREG, MRPS15, MRPS30, MYC, MYO1E, MYO5B, MYO5C, MZT2B, NACA, NALF1, NBEAL1, NCAPG, NDUFC2, NFIA, NLRP2, NME2, NME4, NONO, NPM1, NPTX1, NR3C1, NR6A1, NREP, NRG2, NRXN1, NTM, OAS1, OAS2, OAS3, OASL, OLFML3, ONECUT2, OSBPL10, OTUD1, OTUD4, P2RY14, PABPC1, PAICS, PALM2AKAP2, PAOX, PAPLN, PARP1, PARP10, PARP12, PARP14, PCED1B, PDE1B, PDE9A, PDZD2, PELP1, PFN1, PGAM1, PHOX2A, PIK3AP1, PIK3R1, PLAAT4, PLCB4, PLD5, PLEKHA4, PLXNA4, PODXL, POLR1D, POLR3D, POU5F1, PPA1, PPM1G, PPP1R1A, PRDM6, PRDX6, PRELID1, PRELID2, PRKCQ, PRMT3, PRR13, PRR15, PRSS23, PSIP1, PTBP1, PTGER3, PTMS, PYGL, RAB13, RAB3B, RAC1, RACK1, RALBP1, RANBP3L, RBFOX1, RBPMS, RCN1, RCOR1, REDIC1, RELB, RGS2, RHEBL1, RHOA, RIGI, RNF125, RNF220, ROR2, RORA, RPRM, RSL1D1, RSPO2, RTL9, RXRG, RYR2, SAMD9, SAMHD1, SAR1A, SCN3A, SEMA3D, SEMA3E, SEPTIN11, SEPTIN2, SEPTIN9, SERBP1, SET, SEZ6L2, SHISA9, SIX1, SLC1A3, SLC25A13, SLC2A12, SLC2A13, SLC44A1, SLC71A1, SLCO1A2, SLFN11, SMARCA5, SMARCE1, SNRPD2, SNTG2, SP110, SP8, SPAG9, SPECC1, SRGAP2, SRPK2, SSRP1, ST13, STAG3, STK24, STMN2, STX3, SULF1, SYN3, SYNDIG1, SYNM, TAF1D, TAF9, TAGLN2, TAPBP, TBC1D1, TCEAL7, TCN2, TDRD7, TENT5A, THRB, THSD7B, THY1, TMEM135, TMEM165, TMEM38B, TMSB4X, TNFRSF8, TNNT1, TPM1, TPM2, TPM3, TPM4, TPMT, TPT1, TRABD2B, TRAF3, TRANK1, TRIM22, TRIM26, TRIM5, TRPC4, TSPAN33, TUBGCP2, TXNIP, TYSND1, UACA, UBN2, UBR4, UQCRB, UQCRH, USP18, USP9X, VDAC1, VIPR2, WARS1, WNT8A, XBP1, XPO1, XRCC5, YBX1, YBX3, YES1, ZBED1, ZBTB32, ZC3H15, ZC3HAV1, ZFP36L2, ZNF385C, ZNF385D, ZNF704, ZNF860, ZNFX1
Column: NIHMS2136570-supplement-Table_S5.xlsx-Cluster_5-Unnamed_0

Genes (1971): A2M, AAK1, AARS1, AARSD1, ABCA1, ABCA13, ABHD18, ABHD2, ABI3BP, ABL2, ABLIM1, ACAA1, ACADVL, ACAP2, ACBD3, ACOT9, ACP2, ACTA2, ACTB, ACTG1, ACTG2, ACTN1, ACTN4, ACTR10, ACTR2, ACTR3, ADAM12, ADAM15, ADAM19, ADAM32, ADAM9, ADAMTS1, ADAMTS12, ADAMTS15, ADAMTS16, ADAMTSL4, ADAP2, ADARB1, ADCY6, ADCY9, ADGRB3, ADGRG6, ADGRL4, ADM, ADPRS, AEBP1, AFAP1, AFF3, AGBL1, AGPAT3, AGRN, AHNAK, AHNAK2, AHR, AJUBA, AK5, AKAP12, AKAP13, AKIP1, AKNA, AKT1, AKT3, ALCAM, ALDH1A2, ALDH1L2, ALDH2, ALDH3B1, ALDOA, ALKAL2, ALKBH6, ALPK2, ALS2, ALYREF, AMOT, AMOTL2, AMPD2, ANGPTL1, ANKRD1, ANKRD33B, ANKRD42, ANKRD44, ANKRD45, ANKRD52, ANKRD9, ANXA1, ANXA11, ANXA2, ANXA3, ANXA5, ANXA6, ANXA7, AOPEP, AP2A1, AP2A2, AP2B1, AP2M1, AP5Z1, APAF1, APBA1, APEH, APLN, APLP1, APLP2, APMAP, APOE, APOLD1, APP, APPBP2, AR, ARAP3, ARF5, ARFGAP3, ARHGAP10, ARHGAP12, ARHGAP18, ARHGAP23, ARHGAP26, ARHGAP29, ARHGAP31, ARHGAP42, ARHGDIA, ARHGEF1, ARHGEF17, ARHGEF18, ARHGEF2, ARHGEF28, ARHGEF3, ARHGEF40, ARID3A, ARID5B, ARL2BP, ARL4C, ARL6IP5, ARL8A, ARMCX2, ARMCX3, ARMCX4, ARMCX6, ARPC1B, ARPC2, ARPC5, ARRB1, ARSJ, ASAH1, ASAP1, ASB1, ASB6, ASL, ASNS, ATF3, ATF5, ATG9A, ATL3, ATOSB, ATP10A, ATP10D, ATP13A2, ATP1A1, ATP1B1, ATP1B3, ATP2B4, ATP5MK, ATP6AP1, ATP6AP2, ATP6V0A1, ATP6V0C, ATP6V0E1, ATP6V1B2, ATP6V1D, ATP6V1E1, ATP7B, ATXN1, AXL, B2M, B3GALT2, B3GLCT, B4GALT1, B4GALT5, BAALC, BACE2, BAD, BAG3, BAIAP2, BBOX1, BCAP31, BCAR1, BCAR3, BCAT1, BCAT2, BCL2L1, BCL7C, BCL9L, BEND6, BEND7, BEX2, BEX3, BHLHE41, BICC1, BICD2, BIN1, BLCAP, BLOC1S2, BLOC1S4, BLTP3A, BMAL1, BMP1, BMP4, BMP5, BMP7, BNIP1, BOK, BRD9, BRI3, BRME1, BRPF1, BSCL2, BTBD10, BTG3, C11orf68, C12orf75, C14orf119, C19orf12, C1orf122, C1orf198, C3orf52, C4orf51, C5orf15, CA13, CABLES1, CACNA2D1, CADM1, CALCOCO2, CALCRL, CALD1, CALR, CALU, CAMK2D, CAMTA2, CANT1, CANX, CAP1, CAP2, CAPN1, CAPN2, CAPNS1, CARS1, CASP3, CASP7, CAST, CAV1, CAV2, CAVIN1, CBARP, CBLB, CBX4, CCDC125, CCDC148, CCDC149, CCDC184, CCDC186, CCDC32, CCDC71L, CCDC80, CCDC82, CCDC97, CCN1, CCN2, CCND1, CCND3, CCNYL1, CCPG1, CCZ1B, CD151, CD248, CD274, CD44, CD47, CD58, CD59, CD63, CD81, CD82, CD9, CD99, CDC42BPA, CDC42EP1, CDC42EP3, CDC50A, CDH11, CDH13, CDHR3, CDK16, CDK6, CDKN1A, CDR2L, CDV3, CEBPB, CEBPD, CELSR1, CENATAC, CEP112, CEP250, CEP85L, CFAP61, CFL2, CFLAR, CGNL1, CHAC1, CHCHD10, CHFR, CHKA, CHPF, CHPF2, CHRM2, CHST3, CHST7, CHSY3, CIB1, CKAP4, CLCF1, CLCN5, CLDN1, CLIC1, CLIP1, CLIP2, CLIP4, CLMB, CLN5, CLN8, CLRN1, CLSTN2, CLTB, CLTC, CLU, CMTM3, CMYA5, CNIH3, CNN1, CNN2, CNTNAP1, CNTNAP3B, COG5, COL11A1, COL12A1, COL13A1, COL18A1, COL1A1, COL24A1, COL25A1, COL27A1, COL3A1, COL4A1, COL5A2, COL6A1, COL8A1, COLGALT1, COLGALT2, COPA, COPB1, COPB2, COPG1, COPS6, COPS9, COQ10B, CORO1B, CORO1C, CORO2B, CORO7, COTL1, COX19, COX6A1, CPD, CPEB2, CPM, CPNE2, CPNE8, CPPED1, CPQ, CRAT, CREB3, CREB3L2, CREB5, CRELD2, CREM, CRHBP, CRIM1, CRIP1, CRIP2, CRTAP, CRYBB2, CSF1, CSMD1, CSMD3, CSNK1A1, CSRNP1, CSRP1, CST3, CTNNA1, CTSA, CTSB, CTSD, CTTN, CTTNBP2NL, CTU1, CUEDC1, CXCR4, CXXC5, CYB561D2, CYB5R1, CYB5R3, CYBRD1, CYP2R1, CYSTM1, CYTH3, DAD1, DAP, DAPK3, DBNDD2, DCBLD2, DCHS1, DCTN2, DCUN1D3, DDAH1, DDB2, DDIT3, DDIT4, DDOST, DDR2, DDX3Y, DENND1B, DENND3, DENND4A, DERL2, DEXI, DGAT1, DGKA, DHCR7, DHRS4L2, DHRS7, DIAPH3, DIPK1B, DIRAS2, DISC1, DKK2, DKK3, DLC1, DMGDH, DMWD, DNAAF9, DNAJB14, DNAJB2, DNAJC1, DNAJC5, DNASE2, DNMBP, DOCK1, DOCK2, DOCK5, DOCK6, DOCK9, DOK5, DOLK, DOLPP1, DPM3, DRAM1, DRAP1, DRC4, DSC2, DSEL, DST, DSTN, DTNA, DUSP1, DUSP14, DUSP16, DUSP18, DUSP3, DUSP4, DUSP5, DUSP6, DUSP8, DYNC1H1, DYNC1I2, ECE1, ECM1, EDC4, EDEM2, EDN1, EDNRA, EDNRB, EEA1, EFHC1, EFNB2, EGF, EGFL8, EGFR, EHD1, EHD4, EID2, EIF1, EIF1AY, EIF2AK3, EIF2AK4, EIF2S2, EIF3J, ELF1, ELFN1, ELK3, ELL2, ELMOD1, ELOVL1, ELOVL2, EMC1, EMC10, EMC7, EMILIN2, EML2, EML6, EMP1, EMP3, ENDOD1, ENDOG, ENO1, ENTPD6, EOGT, EOLA2, EPB41L1, EPB41L2, EPB41L3, EPDR1, EPHA2, EPHX1, EPN2, EPRS1, EPS15, EPS8, ERBB2, ERBB4, ERP29, ERRFI1, ESYT1, ETFDH, ETHE1, ETS1, EVA1B, EXO5, EXOSC6, EXT1, EYA4, EZR, F2RL1, F3, FAAP100, FABP3, FADD, FADS2, FADS3, FAM110B, FAM114A1, FAM120B, FAM171B, FAM177A1, FAM184A, FAM219A, FAM3C, FAM50A, FAM91A1, FAS, FAT3, FBLIM1, FBLN1, FBN1, FBN2, FBRS, FBXL12, FBXL18, FBXL2, FBXL3, FBXL5, FBXL7, FBXO7, FBXW5, FDX1, FDX2, FERMT2, FEZ2, FHIP1A, FHL1, FHL2, FHL3, FITM2, FJX1, FKBP10, FKBP14, FKBP15, FKBP2, FKBP8, FLACC1, FLCN, FLI1, FLII, FLNA, FLNB, FLNC, FLOT1, FLRT2, FLYWCH1, FMN1, FN1, FNBP1, FNDC3A, FNDC3B, FNIP1, FOSL1, FOSL2, FOXC2, FOXD1, FOXO1, FOXO3, FRMD3, FRMD5, FRMD6, FRMD8, FSCN1, FST, FSTL1, FTL, FUCA2, FURIN, FXR2, FXYD6, FZD2, FZD6, G6PD, GABRG3, GADD45A, GADD45B, GALE, GALNT10, GALNT11, GALNT17, GALNT18, GALNT4, GALNT7, GANAB, GAP43, GASK1B, GBE1, GCLM, GCNA, GCNT1, GCNT4, GDF15, GDNF, GFPT1, GGH, GHITM, GIPC1, GIT2, GJA1, GLA, GLB1, GLIPR1, GLIPR2, GLIS3, GLS, GMPPA, GNA11, GNAL, GNB4, GNB5, GNG11, GNG12, GNL1, GNPDA1, GNS, GOLGA2, GOLGA3, GOLGA4, GOT1, GPC4, GPC5, GPC6, GPKOW, GPR155, GPR180, GPR39, GPRASP2, GPSM1, GPX8, GRAMD1A, GRAMD1C, GRB10, GREM1, GRIA1, GRIN2A, GRIN2B, GRK5, GRN, GSDME, GSN, GSTK1, GSTM3, GSTO1, GTF2H2C, GUCY1A2, GULP1, GYG1, H2AJ, HABP4, HACD1, HACL2, HADHB, HARS2, HAX1, HBEGF, HCFC1R1, HDAC7, HDAC9, HEBP1, HEG1, HELZ2, HERC4, HERPUD1, HES1, HES4, HEXB, HGS, HGSNAT, HIVEP3, HK1, HLA-C, HLA-DMA, HLA-E, HLCS, HM13, HMBOX1, HMGCL, HMOX2, HNMT, HPS1, HRAS, HS3ST1, HSD17B14, HSP90B1, HSPA13, HSPA2, HSPA4L, HSPA5, HSPB1, HSPB8, HSPG2, HUNK, HYCC2, HYOU1, IARS1, IBTK, ICA1, ICAM1, ID4, IDH2, IDS, IER2, IER3, IER5, IER5L, IFFO2, IFI16, IFI27L2, IFITM2, IFITM3, IFNGR1, IGDCC4, IGF1R, IGF2R, IGFBP2, IGFBP3, IGFBP5, IGFBP7, IKBIP, IKZF2, IL11, IL13RA1, IL13RA2, IL17RA, IL1RAP, IL31RA, IL32, IL4R, IL6R, IL6ST, ILK, IMMP2L, INAFM1, INAFM2, INF2, INHBA, INPP1, INPP5B, INSYN2B, INTU, IQCJ-SCHIP1, IQGAP1, IRF1, IRF2, IRF2BP2, IRS1, IRS2, ITGA1, ITGA3, ITGA5, ITGA6, ITGAV, ITGB1, ITGB5, ITM2C, ITPKA, ITPKB, ITPKC, ITPR2, ITPRID2, ITPRIP, ITPRIPL2, ITSN2, JAZF1, JDP2, JMJD6, JPH2, JRKL, JUN, JUNB, JUND, JUP, KCNG1, KCNH1, KCNJ6, KCNMA1, KCNQ5, KCTD10, KCTD12, KCTD7, KCTD9, KDM6B, KDR, KHDRBS3, KIAA0930, KIAA1217, KIAA2013, KIF1A, KIF1C, KIF5B, KIFC3, KIRREL1, KIRREL3, KIT, KITLG, KLF10, KLF3, KLF5, KLF6, KLF7, KLHL29, KLHL36, KLHL42, KLHL5, KMT2B, KMT5A, KREMEN1, KRT18, KSR1, KTN1, L1CAM, LACTB, LAMA5, LAMB1, LAMB2, LAMC1, LAMP1, LAMP2, LARGE1, LARP6, LASP1, LATS2, LAYN, LBH, LCAT, LCTL, LDLR, LDLRAP1, LDOC1, LEF1, LEPR, LEPROT, LGALS1, LGALS3, LGI1, LGI2, LHCGR, LHFPL6, LIFR, LIMA1, LIMD2, LIMS1, LIMS2, LINC02798, LINGO2, LIX1L, LLPH, LMAN2, LMCD1, LMF1, LMF2, LMNTD1, LMTK1, LNPEP, LONP1, LONRF1, LONRF2, LOX, LOXL1, LOXL2, LPAR1, LPCAT2, LPGAT1, LPIN1, LPIN3, LPL, LPP, LRATD2, LRCH1, LRFN4, LRIG3, LRP1, LRP10, LRP11, LRRC61, LRRC8A, LRRC8C, LRRFIP2, LRSAM1, LSS, LTBP3, LUM, LURAP1L, LYN, LYPD1, LYST, LZTS1, LZTS3, MACF1, MACROD2, MAF, MAFF, MAFG, MAFK, MAGED2, MALT1, MAMDC2, MAML2, MAN1A1, MAN1A2, MAN1B1, MAN2A1, MAN2A2, MAN2B1, MANF, MAP1A, MAP1LC3B, MAP2K2, MAP3K11, MAP3K6, MAP3K7CL, MAP4, MAP7D1, MAP7D2, MARCKS, MARK1, MARK4, MARVELD1, MAST4, MATN2, MATN3, MB21D2, MBNL2, MBOAT7, MBP, MCFD2, MCOLN1, MCTP1, MDM2, MEAK7, MED15, MEF2C, MEGF8, MEIS3, MEST, MET, METRNL, MFAP2, MFSD12, MGAT1, MGAT3, MGAT4B, MGMT, MGST2, MGST3, MICAL2, MICALL1, MICALL2, MID1, MIDEAS, MIGA1, MINDY2, MKNK2, MMP15, MMP2, MMP24OS, MOB3A, MOCOS, MOGS, MORC4, MOSPD2, MPP4, MRC2, MRI1, MROH1, MRPL33, MRPL52, MSN, MSR1, MSRA, MSRB3, MSX1, MT2A, MTCH1, MTCL1, MTHFD1L, MTHFD2, MTLN, MTMR1, MTO1, MTSS2, MTX1, MUS81, MVD, MXRA5, MXRA7, MXRA8, MYADM, MYDGF, MYH10, MYH9, MYL12A, MYL12B, MYL6, MYO16, MYO1C, MYO9B, MYOF, MYRF, N4BP2, NAA38, NABP1, NACAD, NACC2, NAGA, NAGK, NAMPT, NANS, NARS1, NBEAL1, NBPF15, NBPF20, NBPF26, NBPF9, NCOA7, NCS1, NCSTN, NDE1, NDEL1, NDFIP2, NDN, NDUFA1, NDUFA3, NDUFB1, NEBL, NECTIN2, NECTIN3, NEDD4, NEDD9, NEGR1, NEK6, NENF, NES, NEU1, NEURL1B, NEXN, NF2, NFAT5, NFE2L1, NFE2L2, NFIB, NFIL3, NFKB1, NFKB2, NFKBIA, NFKBIZ, NGF, NHERF2, NIBAN1, NIBAN2, NICN1, NID1, NIPAL2, NKIRAS2, NME6, NMRAL1, NMT1, NMT2, NOL3, NOTCH2, NOTCH2NLC, NOTCH3, NPC1, NPC2, NPDC1, NPHP3, NPIPB4, NPLOC4, NPPB, NPY2R, NQO1, NR2F6, NR3C1, NR3C2, NR4A3, NRIP1, NRP2, NRSN2, NSD1, NSUN7, NT5C2, NT5DC2, NT5E, NTF3, NTNG1, NTRK3, NUAK1, NUAK2, NUCB1, NUCB2, NUDT14, NUMBL, NXPE3, OAF, OAT, OCIAD2, ODF2L, OGFRL1, OLFML2A, OLFML2B, OPCML, OPTN, ORAI1, ORAI2, OSBP, OSBPL5, OSGIN1, OSTM1, OTUD7A, OXTR, P3H1, P3H2, P3H3, P3H4, P4HA2, P4HB, PABPC1L, PACS1, PACSIN2, PAG1, PALLD, PALM2AKAP2, PALMD, PAM, PAPPA, PAPPA2, PAPSS2, PAQR3, PARP14, PARP9, PARVA, PATJ, PCDH7, PCDHGC3, PCGF5, PCK2, PCLO, PCNX2, PCSK5, PCSK7, PCTP, PCYOX1, PCYT1A, PCYT2, PDCD1LG2, PDE10A, PDE1C, PDE3A, PDE8A, PDGFB, PDGFC, PDGFRB, PDIA3, PDIA4, PDLIM1, PDLIM2, PDLIM3, PDLIM7, PDP1, PDXK, PDZD2, PEA15, PEDS1, PEF1, PEG10, PEG3, PELO, PET100, PEX5L, PEX6, PFDN1, PFKP, PGAP6, PGGHG, PGLS, PGM2L1, PGP, PGPEP1, PHF19, PHGDH, PHLDA1, PHLDA2, PHLDA3, PHLDB2, PHYKPL, PI4K2A, PI4K2B, PIAS3, PICALM, PIEZO1, PIEZO2, PIK3CB, PIK3CD, PINK1, PIP5K1B, PIPOX, PIR, PITPNM2, PITRM1, PITX1, PJA2, PKD1, PKD2, PKIB, PKM, PKN3, PLA2G15, PLAAT1, PLAT, PLAU, PLAUR, PLBD2, PLCB1, PLCD1, PLCD3, PLCE1, PLD1, PLD3, PLEC, PLEKHA4, PLEKHF2, PLEKHG1, PLEKHG3, PLEKHH3, PLEKHO2, PLIN3, PLK2, PLK3, PLOD1, PLOD2, PLOD3, PLS3, PLSCR1, PLSCR3, PLXNA3, PLXNB2, PLXND1, PMAIP1, PML, PMM1, PMP22, PNMA2, PNPLA3, PNPLA4, PNPLA6, POFUT2, POFUT4, POLD4, POLH, POLR1F, POLR2L, POMGNT1, PON2, POR, PPARA, PPARGC1A, PPFIBP1, PPIB, PPIC, PPM1F, PPP1R12A, PPP1R12C, PPP1R14B, PPP1R15A, PPP1R18, PPP2CB, PPP2R2B, PPP2R2D, PPP3CC, PPP4R1, PRAG1, PRDX5, PREX1, PRICKLE2, PRKAB2, PRKACB, PRKAG1, PRKAG2, PRKAR2A, PRKCA, PRKCE, PRKCSH, PRKD1, PRMT2, PRNP, PROSER2, PRR16, PRR5L, PRRG1, PRSS23, PRUNE2, PSAP, PSENEN, PSMD8, PSME1, PSME2, PSPH, PSTPIP2, PTAR1, PTCHD4, PTMS, PTN, PTPN11, PTPN14, PTPN23, PTPN9, PTPRE, PTPRF, PTPRJ, PTPRM, PTPRN, PTTG1IP, PTX3, PURA, PURB, PVR, PXDC1, PXDN, PXN, PYCR1, QSOX1, RAB11FIP1, RAB13, RAB15, RAB31, RAB32, RAB34, RAB40C, RAB43, RAB9A, RAC1, RAI14, RALB, RAP1B, RAP1GDS1, RAPGEF2, RAPGEF4, RAPH1, RASA2, RASA3, RASA4, RASAL2, RASSF8, RBCK1, RBM20, RBM42, RBM7, RBMS1, RBMS2, RBMS3, RBPMS2, RCAN1, RCN1, RDH11, RECQL, REEP5, RELA, RER1, RETSAT, REXO2, RFLNB, RFTN1, RFXANK, RGL1, RGS12, RGS3, RGS5, RGS6, RGS9, RHBDD1, RHBDF1, RHOBTB1, RHOC, RHOG, RHOJ, RHOQ, RIC1, RIC8A, RIC8B, RILPL1, RIMS2, RIN1, RIPK1, RIPOR1, RIT1, RNASEK, RND3, RNF14, RNF152, RNF181, RNF182, RNF187, RNF19A, RNF213, RNF217, RNF41, RNF6, RNH1, RNPEPL1, ROCK2, ROMO1, RPN2, RRAGC, RRAS, RRAS2, RRBP1, RREB1, RRM2B, RRP12, RSU1, RTL10, RTN4, RTN4R, RUBCN, RUFY3, RUNX1, RUNX2, RUSC2, S100A10, S100A11, S100A13, S100A16, S1PR3, SAC3D1, SACS, SAMD4A, SAMD5, SAMHD1, SAR1B, SAT2, SBDS, SBF1, SBF2, SBNO2, SCAMP4, SCARF2, SCFD1, SCHIP1, SCN2A, SCN9A, SCPEP1, SCRG1, SCRN1, SDC1, SDC2, SDC3, SDC4, SDCBP, SDK1, SEC23A, SEC24A, SEC24D, SEC61A1, SEL1L, SEL1L3, SELENOM, SELENON, SELENOS, SEMA3A, SEMA3C, SEPTIN11, SEPTIN7, SERINC1, SERINC2, SERINC3, SERPINB6, SERPINB8, SERPINB9, SERPINE1, SERPINE2, SERPING1, SERPINH1, SERTAD1, SERTAD2, SERTAD4, SESN2, SETD7, SF3B4, SFRP4, SFXN3, SFXN5, SGCB, SGCD, SGCG, SGK1, SGMS2, SGPP1, SH2B3, SH2D3C, SH3BGRL3, SH3BP4, SH3D19, SH3GL2, SH3KBP1, SH3PXD2A, SH3RF2, SHB, SHC1, SHC2, SHC3, SHISA5, SHMT2, SHROOM2, SHROOM3, SHTN1, SIAH2, SIN3B, SIPA1, SIRT7, SLC12A2, SLC12A4, SLC17A5, SLC1A4, SLC1A5, SLC20A2, SLC22A23, SLC25A32, SLC25A43, SLC27A1, SLC2A1, SLC2A10, SLC2A3, SLC2A4RG, SLC2A6, SLC2A8, SLC30A1, SLC30A10, SLC33A1, SLC35B1, SLC35B2, SLC35D1, SLC35D2, SLC35E1, SLC35F5, SLC35F6, SLC35G2, SLC38A6, SLC39A13, SLC39A8, SLC3A2, SLC41A2, SLC44A3, SLC4A2, SLC52A2, SLC5A3, SLC61A1, SLC66A3, SLC75A1, SLC7A1, SLC7A11, SLC7A3, SLC7A5, SLIT2, SMAD7, SMARCA1, SMARCA2, SMARCD3, SMIM12, SMIM29, SMOC2, SMOX, SMPD1, SMS, SMURF2, SNAI2, SNAPC2, SNCA, SND1, SNRNP27, SNTB1, SNX14, SNX18, SNX33, SNX7, SNX9, SOCS3, SON, SORBS1, SORBS2, SORBS3, SORCS3, SOWAHC, SOX6, SOX9, SP100, SP140L, SPACA6, SPARC, SPATS2L, SPDYA, SPEG, SPHK1, SPIRE1, SPMIP6, SPNS1, SPP1, SPRED2, SPRED3, SPRY1, SPRY2, SPRY4, SPTAN1, SPTBN1, SPX, SQSTM1, SRGAP1, SRPRB, SRPX, SRPX2, SRXN1, SSBP4, SSH1, SSPN, SSR2, SSR3, ST3GAL2, STARD13, STAT3, STC2, STIM1, STK10, STK25, STK32B, STK32C, STK40, STMN3, STOM, STPG4, STT3A, STX12, STX3, STX4, STX7, STXBP5, SULF2, SUPT3H, SURF4, SWAP70, SYCE1L, SYDE1, SYNE1, SYNJ2, SYNM, SYT10, SYT11, SYTL2, SYVN1, TAB2, TACC1, TAGLN, TAGLN2, TANC1, TANC2, TAPBP, TARS1, TAX1BP3, TBC1D10A, TBC1D12, TBC1D19, TBC1D22B, TBL1Y, TBX1, TBX15, TCEAL9, TCIM, TDRP, TEAD3, TEK, TENM3, TENT5B, TES, TEX264, TFE3, TFPI, TFPI2, TGFB1, TGFB1I1, TGFB2, TGFBR2, TGOLN2, THBS1, THRB, TICAM2, TIMM44, TIMP1, TIMP2, TIMP3, TIPARP, TLCD2, TLCD3A, TLCD4, TLE5, TLN1, TLNRD1, TM2D2, TM4SF1, TM9SF1, TMBIM6, TMCO1, TMED1, TMED9, TMEM109, TMEM115, TMEM117, TMEM120A, TMEM120B, TMEM127, TMEM132A, TMEM132D, TMEM154, TMEM158, TMEM185B, TMEM198, TMEM200C, TMEM205, TMEM214, TMEM263, TMEM267, TMEM268, TMEM35B, TMEM43, TMEM63A, TMEM65, TMEM87B, TMSB10, TMSB4X, TMTC3, TNC, TNFAIP1, TNFRSF10B, TNFRSF10D, TNFRSF12A, TNFRSF19, TNFRSF1A, TNFRSF21, TNFRSF25, TNIK, TNK2, TNN, TOM1L2, TOR1A, TOR1AIP1, TOR1B, TP53I13, TP53I3, TPBG, TPD52L2, TPGS1, TPM1, TPM4, TPP1, TPRA1, TRAF6, TRAK2, TRAM2, TRAPPC3, TRAPPC6B, TRIB3, TRIM25, TRIM56, TRIM69, TRIO, TRIP4, TRIP6, TRNAU1AP, TRNP1, TRPC1, TRPS1, TSC22D2, TSEN34, TSPAN2, TSPAN4, TSPAN5, TSPAN9, TSPO, TSR3, TTC7A, TTLL7, TTYH3, TUBA1A, TUBA1C, TUBB2A, TUBB6, TUBE1, TUBG2, TUFT1, TWF2, TXNDC11, TXNRD1, TXNRD2, TZMP1, U2AF1, UACA, UBASH3B, UBC, UBE2E3, UBE2H, UBE2M, UBE2Z, UBTD1, UBXN6, UBXN8, UCHL1, UCKL1, UEVLD, UFL1, UGCG, UNC45A, UNC5B, UNC5C, UNC80, UPP1, UQCC5, USP12, USP53, USP9Y, UTRN, VAMP3, VAMP4, VANGL1, VASN, VASP, VAT1, VCL, VCP, VEGFA, VEGFB, VGF, VIM, VLDLR, VMP1, VOPP1, VPS16, VPS18, VPS35, VSTM2L, VTI1A, VWA1, VXN, WARS1, WASF2, WASHC2A, WBP2, WDFY3, WDR1, WDR41, WEE1, WFS1, WHAMM, WIPF1, WIPI1, WLS, WNK4, WNT2B, WNT5A, WSB2, WWC1, WWC3, WWTR1, XBP1, XIAP, XKR6, YARS1, YIF1A, YIPF5, YPEL5, YRDC, YWHAH, YWHAZ, ZBTB1, ZBTB20, ZBTB38, ZBTB4, ZBTB46, ZBTB7A, ZCCHC24, ZDHHC2, ZDHHC9, ZFAND2B, ZFAND3, ZFHX2, ZFP36L2, ZFPL1, ZFPM2, ZFYVE27, ZIC1, ZMAT3, ZMAT4, ZNF185, ZNF248, ZNF25, ZNF275, ZNF335, ZNF394, ZNF503, ZNF544, ZNF579, ZNF655, ZNF706, ZNF768, ZNF787, ZNF800, ZNF81, ZNF827, ZNF853, ZNG1A, ZNG1E, ZSCAN30, ZSWIM8, ZYX
Column: NIHMS2136570-supplement-Table_S5.xlsx-Cluster_6-Unnamed_0

Genes (248): ABCG8, ABI3BP, ACKR2, ACTA2, ACVR1C, ADAM32, ADARB2, ADIPOQ, ADORA1, AEBP2, AIPL1, AKAP3, ALLC, ANKRD42, AOC3, AOX1, ARHGEF28, ARIH1, ASB11, ATP8B4, B4GALNT2, BARX2, BTK, C19orf73, C1orf141, C20orf173, C8orf89, C9orf57, CACNA2D4, CAPN12, CATSPERB, CATSPERD, CATSPERT, CCDC125, CCDC13, CCDC170, CCDC27, CCDC73, CD200R1, CD38, CMTM2, CMYA5, COL12A1, COLEC11, CPEB2, CPED1, CPM, CPNE5, CPO, CRACDL, CRTAC1, CSNK2A2IP, CTSS, CXCL13, CYP2C18, CYP2E1, DCDC2C, DCLK3, DDR2, DENND2C, DNAH12, DNAI2, DPYS, DRC1, DYSF, EGFLAM, EGLN3, ERBB3, EYA4, FAM124B, FAM81B, FBP1, FER1L6, FLT3, FREM3, FRK, GABRR2, GALNT14, GCKR, GDA, GIPC2, GPC5, GPHB5, GPRC5A, GPSM3, GRB7, GRK7, GRM8, GSG1L, GYS2, HAL, HAP1, HAPLN4, HCN1, HJV, HSPA4L, HYCC2, IL12RB2, IL16, IL1R1, IL23R, IL34, IQCN, IQSEC3, IQUB, ITGAM, ITK, KCNAB1, KCNB1, KCNE4, KCNJ10, KIAA0319, KLRD1, LEKR1, LGALS9, LHFPL3, LRRC36, LRTM3, LSMEM1, LTBP2, MACC1, MALRD1, MANBA, MAP3K19, MAP7D2, MCOLN3, MDM2, MGAM2, MOB3C, MOBP, MPP4, MRC1, MSH4, MTUS2, MYL11, MYO1F, MYO3B, N4BP2L1, NDRG2, NPNT, NPR3, NPSR1, NRG4, NT5DC4, NT5E, NUP210L, OAZ3, OCIAD2, OPRD1, OR7D2, OR9A4, OTOR, OVCH1, PDZD2, PEBP4, PECAM1, PGLYRP1, PHEX, PINLYP, PIWIL2, PKD1L1, PKIB, PLCL1, PNLDC1, PNPLA7, PP2D1, PPP1R1C, PRR19, PSTPIP2, PTAFR, PTCHD1, PTGER3, PTPRT, PXDNL, RAPSN, RASGRF1, RASGRP2, RASL12, REC114, RNLS, RSPO2, RYK, SAXO5, SCART1, SERP2, SGK2, SHC4, SLA2, SLC12A8, SLC13A1, SLC15A5, SLC17A8, SLC22A14, SLC25A31, SLC26A7, SLC2A9, SLC30A8, SLC38A8, SLC4A10, SLC5A5, SLC6A12, SLC6A17, SLC9C2, SLCO1B3, SLCO2B1, SNX31, SPMIP10, SQOR, ST6GALNAC2, ST8SIA5, STAC2, STOML3, STPG4, SYNE3, SYNPO2, SYT16, TBX2, TEC, TEX26, TEX48, TF, TG, TGM2, TIGAR, TINCR, TLL2, TMEM119, TMEM236, TMEM269, TMPRSS11F, TMPRSS12, TNFRSF11A, TNNC2, TNR, TOGARAM2, TRIM72, TSPAN1, TSPAN8, TUBB8, VWF, WDR49, WFDC3, ZC3H12D, ZMAT3, ZNF17, ZNF534, ZNF563, ZNF705A
Column: NIHMS2136570-supplement-Table_S5.xlsx-Cluster_8-Unnamed_0

Genes (69): ANLN, ARHGAP11B, ARL6IP1, ASPM, AURKA, AURKB, BIRC5, BUB1, BUB1B, CCDC18, CCNA2, CCNB1, CDC20, CDCA2, CDCA8, CDK1, CENPF, CENPW, CIP2A, CIT, CKAP2, CKS1B, CKS2, DEPDC1B, DLGAP5, ECT2, FOXM1, GTSE1, H2AX, HJURP, HMGB2, HMMR, KIF11, KIF14, KIF15, KIF18B, KIF20B, KIF23, KIF4A, KIFC1, KNL1, KPNA2, MAD2L1, MIS18BP1, MKI67, NCAPG, NCAPH, NDC80, NEIL3, NUF2, NUSAP1, PARPBP, PBK, PIMREG, PLK1, PRC1, PTTG1, RTKN2, SGO1, SGO2, SHCBP1, SKA3, SPC25, TACC3, TOP2A, TPX2, TUBB4B, UBE2C, UBE2S
Column: NIHMS2136570-supplement-Table_S6.xlsx-Module_gene_lists-Module_10

Genes (216): ADISSP, AHSA1, AKAP1, AP1S2, APOC1, ARPC5L, ATAD3B, ATP1B3, BOLA3, BOP1, BRIX1, C12orf75, C9orf78, CACYBP, CAD, CALR, CCDC124, CCDC59, CCDC85B, CD320, CDC37, CEBPZ, CHCHD10, CISD1, CLIC1, CLU, CMSS1, CNIH4, CNTNAP2, COA4, COA6, COL2A1, COX14, COX17, CPVL, CRABP1, CRIP1, CTSC, CTSL, CTSV, CYCS, DAZAP1, DCUN1D5, DDX21, DEF8, DENR, DHCR24, DKC1, DMAC1, DNAJC2, EBNA1BP2, EIF2S2, EIF4EBP1, EIF4G1, EIF5B, EPRS1, ETF1, FABP5, FAM162A, FASN, FERMT1, FKBP4, FOXC1, FOXH1, FST, FXYD5, GART, GNL3, GNPNAT1, GPATCH4, GPI, GPN3, GRPEL1, GRWD1, GTF3A, GTPBP4, HDDC2, HMGN5, HPRT1, HSP90B1, HSPA4, HSPA5, HSPA9, HSPH1, IARS1, ICMT, IFRD2, IMPA2, ISM1, ISOC2, KLF4, KNOP1, KPNB1, LAGE3, LGI1, LY6E, LYAR, LYPLA1, MAD2L2, MAK16, MCRIP2, METTL26, METTL5, MGST1, MRPL12, MRPL18, MRPL21, MRPL36, MRPS12, MRPS15, MRPS17, MRTO4, MT1F, MT1X, MT2A, MTHFD1, MTHFD2, MYC, MZT1, NAE1, NALF1, NANS, NARS1, NDUFAF4, NHERF2, NIP7, NOC2L, NOLC1, NOP14, NOP16, NOP56, NOP58, NPM3, NQO2, NRG1, NTHL1, NUDCD2, NUDT15, NUDT8, PAICS, PAK1IP1, PAM16, PARP1, PDHB, PDIA3, PDIA6, PEG10, PGAM1, PNO1, PNP, POLR1F, POLR1G, POLR2E, POLR2H, POLR3K, POU5F1, PPAN, PPAT, PPID, PPIF, PRKAR1B, PRR13, PSAT1, PSMB10, PSME3, PTBP1, PWP1, RAB34, RAC3, RALBP1, RCC1, REX1BD, REXO2, RNASEH1, RPF2, RRP1B, RRP9, RRS1, RUVBL1, SDF2L1, SEC11C, SLC1A5, SLC27A5, SLC3A2, SLX9, SORD, SRRM1, SSRP1, SSU72, STAC, STIP1, TAF9, TCOF1, TCP1, TFAM, TIMCC, TIMM8A, TOMM40, TPM1, TPM2, TRABD2A, TRAP1, TRIP13, TRMT10C, TSR1, TUBB2A, TXNDC5, TXNL4A, TXNRD1, TYW3, UCHL1, UQCC3, YBX3, YDJC, ZDHHC12, ZIC2
Column: NIHMS2136570-supplement-Table_S6.xlsx-Module_gene_lists-Module_3

Genes (114): ACOXL, ADAP1, ANGPT2, ANKRD33B, APOL2, APOL6, ARHGAP26, ATP4A, B2M, B4GALT5, BAIAP2L2, BST2, BTK, C11orf96, CACNA1C, CALB1, CALY, CCL5, CD82, CDKN2A, CH25H, COL22A1, COL8A1, CSAG1, CSAG2, CSAG3, CXCL10, DDX60, DDX60L, DHX58, FGF2, FN1, FRRS1L, FZD4, GABRQ, GALP, GPRIN3, GRAMD1B, HERC5, HERC6, HIP1R, HNF4A, HTATIP2, IFI44, IFI6, IFIH1, IFIT1, IFIT2, IFIT3, IFITM1, IFITM3, IGFBP6, IL32, IP6K3, ISG15, JAKMIP3, KCNN1, KCNV1, KIAA1217, KLHL4, LRRC4C, LTA, MAP1LC3C, NPTX1, NR3C1, NRG2, OAS1, OAS2, OAS3, OASL, OR52A5, OTUD1, P2RY14, PAOX, PARP12, PARP14, PHOX2A, PIK3AP1, PLAAT4, PLD5, PLXNA4, PRKCQ, PRR15, PTGER3, RANBP3L, RHEBL1, RIGI, RNF223, RSPO2, RTL9, RXRG, RYR2, SAMD9, SAMHD1, SAR1A, SEMA3D, SHISA9, SLC2A12, SP110, SULF1, TAP1, TDRD7, THSD7B, TNF, TNFRSF8, TNNT1, TRANK1, TRPC4, TTC9B, USP18, WARS1, WNT8A, ZC3HAV1, ZNFX1
Column: NIHMS2136570-supplement-Table_S6.xlsx-Module_gene_lists-Module_7

Genes (125): ACVR1B, ANG, ANGPT1, ANGPTL4, AREG, AXL, BEX3, BMP2, BMP6, C3, CCL1, CCL13, CCL16, CCL2, CCL20, CCL24, CCL26, CCL3, CCL3L1, CCL4, CCL5, CCL7, CCL8, CD55, CD9, CSF1, CSF2, CSF2RB, CST4, CTNNB1, CTSB, CXCL1, CXCL10, CXCL12, CXCL16, CXCL2, CXCL3, CXCL8, CXCR2, DKK1, EDN1, EGF, EGFR, EREG, ESM1, ETS2, FAS, FGF1, FGF2, FGF7, GDF15, GEM, GMFG, HGF, HMGB1, ICAM1, ICAM3, IGF1, IGFBP1, IGFBP2, IGFBP3, IGFBP4, IGFBP5, IGFBP6, IGFBP7, IL10, IL13, IL15, IL18, IL1A, IL1B, IL2, IL32, IL6, IL6ST, IL7, INHA, IQGAP2, ITGA2, ITPKA, JUN, KITLG, LCP1, MIF, MMP1, MMP10, MMP12, MMP13, MMP14, MMP2, MMP3, MMP9, NAP1L4, NRG1, PAPPA, PECAM1, PGF, PIGF, PLAT, PLAU, PLAUR, PTBP1, PTGER2, PTGES, RPS6KA5, SCAMP4, SELPLG, SEMA3F, SERPINB4, SERPINE1, SERPINE2, SPP1, SPX, TIMP2, TNF, TNFRSF10C, TNFRSF11B, TNFRSF1A, TNFRSF1B, TUBGCP2, VEGFA, VEGFC, VGF, WNT16, WNT2
Column: NIHMS2136570-supplement-Table_S7.xlsx-senmayo-gene_symbol

Genes (99): ACTB, ACTG1, AGT, ANXA1, APOE, AQP1, AQP4, B2M, CALM1, CAPS, CD81, CEBPD, CFL1, CKB, CLU, CPE, CRYAB, CSRP1, CST3, DDIT4, DDR1, EEF1A1, EIF1, ENHO, ENO1, FAM107A, FBXO2, FTH1, FTL, GABARAPL2, GAPDH, GFAP, GJA1, GLUL, H3-3B, HSPA1A, HSPA1B, HSPA5, HSPA8, ID3, ID4, IFITM3, IGFBP7, IRF2BP2, ITM2B, ITM2C, JUN, JUND, MARCKS, METRN, MT2A, NUPR1, PBXIP1, PEA15, PEBP1, PKM, PMP2, PPP1R1B, PRDX1, PSAP, PTMA, RHOB, RPL10, RPL13, RPL15, RPL18, RPL19, RPL28, RPL41, RPS15, RPS19, RPS9, S100A10, S100A6, S100B, SARAF, SERF2, SOD1, SOX9, SPARC, SPARCL1, SRP14, SRP9, SSPN, TMBIM6, TMSB4X, TPT1, TSC22D1, TSC22D4, TTYH1, TUBA1A, TUBA1B, TUBB2B, TXNIP, TXNRD1, UBB, UBC, VIM, ZFP36L2
Column: NIHMS2136570-supplement-Table_S7.xlsx-aims-gene_symbol

Paper: PMC12834227 (part 5 of 6)
